Paper: PMC7020065
Gene lists read by software from the paper's tables and supplementary files (Rummagene). Names were converted to human gene symbols, whatever the organism studied; row order is not kept.

Column: viruses-12-00001.nxml--Upstream_Regulator
Caption: top upstream regulators were associated with the ISG regulatory pathway of IRF-STAT1 and -STAT2 (**Table 2**)  Selected top upstream regulators for the genes identified in File S1, which were differentially expressed between the control cells and those treated with IFNT *IRF7IFNA2IFNL1IFNARACKR2IFNGTRIM24Interferon alphaIFN BetaTLR3IRF3IRF1MAPK1IRF5EIF2AK2DDX58DNASE2NKX2-3STAT2STAT1IFNA1/IFNA13IFNIFNAR1PAF1IRF9STAT3PARP9IFN type 1IFNAR2UBA7PTGER4TGM2DOCK8TICAM1IRF2IL1BISGF3JAK1STAT6
Genes (33): ACKR2 DNASE2 DOCK8 EIF2AK2 IFNA1 IFNA2 IFNAR1 IFNAR2 IFNG IFNL1 IL1B IRF1 IRF2 IRF3 IRF5 IRF7 IRF9 JAK1 MAPK1 NKX2-3 PAF1 PARP9 PTGER4 RIGI STAT1 STAT2 STAT3 STAT6 TGM2 TICAM1 TLR3 TRIM24 UBA7
